Paper: PMC7920248
Gene lists read by software from the paper's tables and supplementary files (Rummagene). Names were converted to human gene symbols, whatever the organism studied; row order is not kept.

Column: cells-10-00409.nxml--Characteristics_of_Enriched_T
Caption: transcription factors that are part of the characteristic TRM expression profile are summarized in **Table 1**  Summary of the characteristic transcriptional profile of tissue–resident memory T cells (TRM). In this table, a selection of transcripts that are part of the key transcriptional profile displayed by TRM is shown. It must be noted that the markers displayed in this table do not occur on every population of TRMCD69CD103CD49aCD101CD62LCXCR6CX3CR1CCR7PD-1S1PR1DUSP6KLF2KLF3EomesT-betBlimp1HobitRunx3Id3Nr4a1
Genes (5): ITGA1 IL17A CCR7 CD69 ITGAE
